Paper: PMC11250724
Gene lists read by software from the paper's tables and supplementary files (Rummagene). Names were converted to human gene symbols, whatever the organism studied; row order is not kept.

Column: v1.xml-Table_5-Gene_symbol
Genes (10): TMPRSS3, ADAMTS2, VMO1, KCNQ4, UGT8, SLC6A20, PRSS56, ADAMTS19, ATP6V1B1, CYP26B1
